Paper: PMC8791832 (part 2 of 3)
Source: Rummagene, which extracts columns of genes from supplementary tables. Genes are given as human symbols even where the study used another organism, and not in the table's order.

Column: 41586_2021_4267_MOESM2_ESM.xlsx-Summary_scRNA_Seq_GOTerms-Unnamed_35
Genes (717): A4GALT, AASS, ABCA1, ABCE1, ABCG2, ACER3, ACSL3, ACSS2, ACTL6A, ACTN4, ACTR6, ACYP1, ADK, ADTRP, AEBP2, AEN, AIF1L, AK6, ALDH2, ALG8, ALPG, AMDHD2, ANAPC13, ANKRD10, ANKS1A, ANPEP, ANXA2, ANXA5, AP2M1, API5, APRT, ARHGAP1, ARHGAP18, ARHGEF16, ARHGEF26, ARL3, ARL6IP1, ARLN, ARPC5, ASAP2, ASS1, ATAD3B, ATF7IP2, ATP12A, ATP13A2, ATP1B3, ATP2B1, ATP5F1A, ATP5F1D, ATP5F1E, ATP5MC2, ATP5MJ, ATP5PF, ATP6V0A4, ATP6V0D2, AURKAIP1, B3GNT7, BCCIP, BEX3, BHLHE40, BIN1, BLOC1S2, BNIP3L, BPGM, BTF3, BZW1, C1QBP, C6orf62, CA2, CACYBP, CALD1, CALM1, CANX, CAP1, CAPG, CAPNS1, CAPZA1, CAPZA2, CBR1, CBX3, CBX5, CCDC137, CCDC47, CCKBR, CCNC, CCND1, CCNL2, CCT4, CCT5, CCT8, CD151, CD164, CD53, CD63, CD99, CDC123, CDC42, CDC42SE2, CDC73, CDV3, CDX2, CENPU, CENPW, CHCHD2, CHMP5, CISD1, CISD2, CKS1B, CKS2, CLDN10, CLDND1, CLIC4, CLTA, CMC2, CMTM6, CNN2, CNOT7, CNTNAP2, COA6, COL4A1, COL4A2, COL6A1, COPE, COX5B, CPSF4, CPVL, CRIM1, CRTAP, CSE1L, CTDSPL, CTNNAL1, CTNNB1, CTSA, CTSB, CTSD, CTSV, CYB5A, CYB5B, CYCS, CYP11A1, CYP2S1, CYRIB, CYTH2, DAD1, DCAF13, DCAF6, DCTD, DCTPP1, DCXR, DDB1, DDX41, DERL2, DESI1, DGUOK, DHX15, DLD, DNAJA1, DNAJC15, DNAJC3, DNAJC8, DNMT1, DNMT3A, DNMT3B, DNMT3L, DNPH1, DNTTIP2, DPPA5, DSTN, DTNB, DUSP14, DUSP23, DUSP5, DYSF, EAF1, EEF1A1, EEF1D, EEF1E1, EEF2, EFHD1, EFNA4, EFR3B, EIF2S1, EIF2S2, EIF3G, EIF3K, EIF3M, EIF4E, ELF3, ELOC, ELOVL5, EMC7, ENAH, ENPEP, ERO1A, ERP27, ETFA, EYA3, EZR, FABP3, FABP5, FABP7, FADS1, FADS2, FASN, FEZ2, FGFR2, FGFR4, FHL2, FIBCD1, FKBP1A, FKBP3, FNBP1L, FRRS1, FTL, FUOM, FXYD4, FXYD5, FYB1, FZD5, GADD45GIP1, GAK, GALE, GALM, GALNT6, GAN, GCNT1, GDF3, GET3, GGCT, GLB1, GLIPR2, GLMP, GLO1, GLRX3, GMNN, GNAI1, GNAI3, GNPTG, GOLT1B, GOT1, GPAA1, GPN3, GPNMB, GPRC5A, GRAMD2A, GRB2, GRN, GSTP1, GTF2A2, GTF3C6, GUK1, H1-2, H2AC6, H2AZ1, H2BC12, H4C9, HACD2, HACD3, HAND1, HAS2, HAUS1, HDLBP, HEBP1, HERPUD1, HEXB, HIC2, HIF1A, HIGD1A, HINT1, HMGB1, HMGCS1, HMGN2, HMGN3, HNRNPH1, HNRNPH3, HPGD, HSBP1, HSD3B1, HSPA14, HSPB1, HUWE1, IDH1, IDH3G, IFNGR1, IFRD2, IGDCC3, IGF2BP1, INPP5D, IQGAP1, IQGAP2, ISCU, ISOC1, JUP, KDM6B, KGD4, KHDC1L, KHDC3L, KRR1, KRT18, KRT7, LAMTOR5, LARGE2, LASP1, LBH, LCLAT1, LDHA, LDHB, LGALS3, LLGL2, LMNA, LSM14A, LSM3, LSM5, LTA4H, LY6E, LYAR, LYPD3, MANBA, MARCHF6, MARCKS, MBNL2, MCM4, MCM7, MDH1, MDK, MED13L, MFAP2, MGST3, MID1, MIER1, MIIP, MIMS1, MIX23, MMADHC, MNMIP1, MOB1A, MORF4L1, MORF4L2, MPZL1, MRPL22, MRPL39, MRPL47, MRPS12, MRPS31, MRPS6, MT1E, MT1G, MT1H, MT2A, MVD, MVP, MXRA5, MYBL2, MYL12A, MYL12B, NAA15, NAALAD2, NAGA, NAPRT, NCLN, NDUFA12, NDUFA3, NDUFAF2, NDUFB5, NDUFB7, NDUFV1, NELFE, NET1, NF2, NFE2L3, NGDN, NLRP2, NLRP7, NME1, NOC4L, NOL11, NONO, NPM1, NR2F2, NR6A1, NT5DC3, NUCB1, NUDCD2, NUTF2, OLA1, ORC4, ORMDL1, OSER1, OSTC, OXA1L, P2RY6, PABPC1, PACSIN3, PAIP2, PAPOLA, PARK7, PAXX, PCLAF, PCMT1, PCNP, PDCD10, PDIA3, PDIA6, PDPN, PEX16, PFDN1, PFKL, PGD, PGF, PHB2, PHLDA2, PHOSPHO1, PI4KA, PICALM, PIP4K2A, PITPNB, PKP2, PLAC8, PLEC, PLEKHA6, PLIN2, PLK2, PLPP1, PLS1, PLS3, PLXNB2, POLR2E, POLR2K, POLR3C, POMP, POU5F1, PPARG, PPFIBP2, PPID, PPIL2, PPME1, PPP1CB, PPP2R1A, PPT1, PRDX3, PRELID3B, PRKCSH, PRSS23, PSMA3, PSMA4, PSMB1, PSMB7, PSMC1, PSMC2, PSMD11, PSMD12, PSMD14, PSMD6, PTBP1, PTEN, PTGES3, PTN, PTPN14, PTPN3, PTPRF, PTS, PTTG1, PTTG1IP, PYCR1, RAB11A, RAB11FIP4, RAB15, RAB1A, RAB25, RAB31, RAB3B, RACK1, RAD51C, RAN, RANBP1, RARS1, RASGRP2, RB1, RBM39, RBPJ, RBPMS2, RBX1, REEP1, REEP3, REX1BD, RFLNA, RGS16, RHEB, RHOT2, RIDA, RMND5A, RNASEH2C, RNF114, RNF167, RNF19B, RO60, RPF2, RPL10, RPL10A, RPL11, RPL12, RPL13, RPL13A, RPL18, RPL18A, RPL24, RPL26L1, RPL27A, RPL28, RPL29, RPL3, RPL31, RPL32, RPL36, RPL37A, RPL38, RPL4, RPL7A, RPL8, RPLP0, RPLP1, RPLP2, RPP30, RPS11, RPS12, RPS14, RPS15, RPS16, RPS18, RPS19, RPS2, RPS27, RPS28, RPS29, RPS3, RPS5, RPS8, RPS9, RPSA, RRP7A, RSL1D1, RTN4, RTRAF, S100A11, S100A16, S1PR2, SAR1A, SCD, SCGB3A2, SCPEP1, SDC4, SDCBP, SDHAF3, SDHD, SEC11A, SEH1L, SELENOK, SELENOW, SEPTIN7, SERF2, SERPINB6, SERPINB9, SEZ6L2, SFXN1, SGK1, SHARPIN, SIGIRR, SINHCAF, SKA2, SKP1, SKP2, SLC12A2, SLC12A3, SLC25A1, SLC25A13, SLC25A37, SLC25A39, SLC25A44, SLC25A6, SLC27A4, SLC2A3, SLC38A1, SLC38A2, SLC3A2, SLC66A1, SLC6A19, SLC6A8, SLCO2A1, SLIRP, SMAD5, SMC3, SMG7, SMIM10L1, SNRNP40, SNRPB2, SNRPD1, SNRPE, SNRPG, SNX2, SNX8, SOX4, SPCS2, SPDL1, SRI, SRM, SRP14, SRP54, SRP9, SRSF6, SSB, SSBP1, SSNA1, SSR1, SSR4, ST3GAL6, ST6GAL1, STON2, STRAP, SUB1, SUCLA2, SUMO1, SUN3, SUSD2, SYNGR2, SYNJ2BP, TAGLN2, TBC1D1, TBCD, TBL1XR1, TBL3, TCEAL9, TCF7L2, TDG, TEAD4, TENM3, TEX10, THUMPD1, THYN1, TIMCC, TIMM13, TIMM17A, TIMM21, TIMM50, TIMP4, TINCR, TKT, TLE1, TLK1, TLN2, TMA7, TMCO1, TMED10, TMED2, TMEM106C, TMEM14A, TMEM160, TMEM167A, TMEM171, TMEM37, TMPRSS4, TMSB4X, TMTC3, TMX1, TOMM40, TPM1, TPM4, TRAF7, TRIAP1, TRIM28, TRIML2, TRMT112, TSPYL1, TTC1, TUBA1B, TUBB4A, TUBB6, TWSG1, TXN, TXNL1, UAP1L1, UBB, UBE2D3, UBE2G1, UBE2J1, UBE2N, UBE2V2, UBXN1, UFC1, UGCG, UGP2, ULK1, UQCR10, UQCRFS1, USP14, USP15, UTP11, UTP18, VAT1, VBP1, VDAC1, VDAC3, VGLL1, VMP1, VPS26A, VSIG10, WBP1L, YWHAE, ZC3H15, ZC3HC1, ZFAND6, ZFP42, ZNF143, ZNF165, ZNF296, ZNG1A, ZNG1B, ZNRD2

Column: 41586_2021_4267_MOESM2_ESM.xlsx-Summary_scRNA_Seq_GOTerms-Unnamed_59
Genes (245): ABCG2, ACSL3, ADGRG1, ADGRL2, ADGRL3, ADISSP, ADM, AHCYL1, AHNAK, AIF1L, AMOT, ANXA3, ARID3A, ARLN, ATP1B3, ATP2B4, ATP5MK, ATP6V0A4, B3GNT5, BNIP3, BZW2, C1QBP, C6orf132, CALM2, CAPZA1, CAV1, CBLB, CCN1, CCNE1, CCR7, CCT4, CCT7, CD24, CD63, CD9, CD99, CDC42SE2, CDK7, CDKN1C, CENPU, CFL1, CGA, CLEC1A, CLMP, CSF3R, CTDSPL, CTNNB1, CTSL, CTSV, CXADR, CYP11A1, CYP19A1, CYSTM1, DEGS1, DENR, DIP2B, DLC1, DLX5, DNMT1, DPPA3, DSC2, DUSP6, ECI2, EGLN3, EIF3K, EIF4G2, EMP2, ENPEP, ENY2, EPB41L5, EPCAM, EPHB4, F2RL1, FABP3, FAM107B, FDFT1, FRRS1, FST, FTL, FXR1, GATA2, GCM1, GNA12, GRAMD2A, GREM2, GRN, GSE1, GSKIP, GTF3A, H2AZ1, HAND1, HAPLN1, HEG1, HEXIM1, HMGB1, HMOX1, HSPB8, HSPD1, ID2, IDH1, IFITM1, IFITM3, IFNAR1, KDM1A, KIAA1217, KMT5A, KRT18, KRT23, KRT8, LAMTOR5, LAS1L, LCP1, LDHB, LGMN, LRP2, LYAR, LYN, MACIR, MED12L, MGST3, MRPL3, MSX2, MXD1, MYBL2, MYCT1, MYH9, NBPF20, NCOA4, NDFIP1, NDUFAB1, NDUFAF4, NECTIN4, NET1, NFE2L3, NHERF1, NHP2, NLRP7, NME1, NPC2, NPM1, NRP1, OLFML1, OLR1, OVOL1, PALM2AKAP2, PALS2, PAPOLA, PDHA1, PDLIM1, PFKP, PGF, PHB1, PHKG2, PHLDA2, PIK3C2A, PLAAT3, PLIN2, PLK2, PLS1, PLS3, PPM1B, PPP1CB, PRDX3, PRDX4, PRELID1, PRKCH, PRSS8, PRXL2A, PSMC4, PSMD11, PSMD13, PTMA, PTPRE, PTS, RAB11FIP4, RABGGTB, RBMX, REEP1, RGL1, RHPN2, RIN3, RPL10, RPS26, S100A10, S100A13, S100A14, S100A16, S100A6, S1PR2, SAMD8, SARS1, SDC1, SERINC3, SERPINB9, SGCB, SH2D4A, SLC12A3, SLC1A3, SLC2A1, SLC39A10, SLC7A2, SLC7A7, SLCO2A1, SLCO4A1, SLIRP, SMARCA2, SMIM14, SMPDL3A, SNRPF, SNX2, SOCS6, SOX15, SP6, SPRY4, SPTBN1, ST8SIA4, STMN1, STON2, SUN3, TAF13, TAGLN2, TCF7L2, TGFBR2, TIMP4, TINCR, TMED2, TMEM171, TMPO, TNFAIP3, TOMM7, TPI1, TPM3, TRA2A, TRIM33, TUBA1B, TUBA1C, TUBB, TXNDC17, UBE2B, UBL3, VAMP8, WNT11, WSB1, ZNF277, ZNF600

Column: 41586_2021_4267_MOESM2_ESM.xlsx-Summary_scRNA_Seq_GOTerms-Unnamed_60
Genes (244): ABCG2, ACSL3, ADGRG1, ADGRL2, ADGRL3, ADISSP, ADM, AHCYL1, AHNAK, AIF1L, AMOT, ANXA3, ARID3A, ARLN, ATP1B3, ATP2B4, ATP5MK, ATP6V0A4, B3GNT5, BNIP3, BZW2, C1QBP, C6orf132, CALM2, CAPZA1, CAV1, CBLB, CCN1, CCNE1, CCR7, CCT4, CCT7, CD24, CD63, CD9, CD99, CDC42SE2, CDK7, CDKN1C, CENPU, CFL1, CGA, CLEC1A, CLMP, CSF3R, CTDSPL, CTNNB1, CTSL, CTSV, CXADR, CYP11A1, CYP19A1, CYSTM1, DEGS1, DENR, DIP2B, DLC1, DLX5, DNMT1, DPPA3, DSC2, DUSP6, ECI2, EGLN3, EIF3K, EIF4G2, EMP2, ENPEP, ENY2, EPB41L5, EPCAM, EPHB4, F2RL1, FABP3, FAM107B, FDFT1, FRRS1, FST, FTL, FXR1, GATA2, GCM1, GNA12, GRAMD2A, GREM2, GRN, GSE1, GSKIP, GTF3A, H2AZ1, HAND1, HAPLN1, HEG1, HEXIM1, HMGB1, HMOX1, HSPB8, HSPD1, ID2, IDH1, IFITM1, IFITM3, IFNAR1, KDM1A, KIAA1217, KMT5A, KRT18, KRT23, KRT8, LAMTOR5, LAS1L, LCP1, LDHB, LGMN, LRP2, LYAR, LYN, MACIR, MED12L, MGST3, MRPL3, MSX2, MXD1, MYBL2, MYCT1, MYH9, NBPF20, NCOA4, NDFIP1, NDUFAB1, NDUFAF4, NECTIN4, NET1, NFE2L3, NHERF1, NHP2, NLRP7, NME1, NPC2, NPM1, NRP1, OLFML1, OLR1, OVOL1, PALM2AKAP2, PAPOLA, PDHA1, PDLIM1, PFKP, PGF, PHB1, PHKG2, PHLDA2, PIK3C2A, PLAAT3, PLIN2, PLK2, PLS1, PLS3, PPM1B, PPP1CB, PRDX3, PRDX4, PRELID1, PRKCH, PRSS8, PRXL2A, PSMC4, PSMD11, PSMD13, PTMA, PTPRE, PTS, RAB11FIP4, RABGGTB, RBMX, REEP1, RGL1, RHPN2, RIN3, RPL10, RPS26, S100A10, S100A13, S100A14, S100A16, S100A6, S1PR2, SAMD8, SARS1, SDC1, SERINC3, SERPINB9, SGCB, SH2D4A, SLC12A3, SLC1A3, SLC2A1, SLC39A10, SLC7A2, SLC7A7, SLCO2A1, SLCO4A1, SLIRP, SMARCA2, SMIM14, SMPDL3A, SNRPF, SNX2, SOCS6, SOX15, SP6, SPRY4, SPTBN1, ST8SIA4, STMN1, STON2, SUN3, TAF13, TAGLN2, TCF7L2, TGFBR2, TIMP4, TINCR, TMED2, TMEM171, TMPO, TNFAIP3, TOMM7, TPI1, TPM3, TRA2A, TRIM33, TUBA1B, TUBA1C, TUBB, TXNDC17, UBE2B, UBL3, VAMP8, WNT11, WSB1, ZNF277, ZNF600

Column: 41586_2021_4267_MOESM2_ESM.xlsx-Summary_scRNA_Seq_GOTerms-Unnamed_85
Genes (631): AASS, ACLY, ACOT7, ACTB, ADISSP, ADM, AHCY, AK2, AKAP1, AKR1B1, ALDH18A1, ALDOA, ALPL, ANAPC11, ANKRD10, ANP32E, ANXA2, APRT, ARF1, ARF5, ARGFX, ARL2, ARMC6, ARPC4, ASF1B, ASPH, ASS1, ATAD3B, ATF4, ATOX1, ATP12A, ATP5F1A, ATP5F1B, ATP5F1C, ATP5F1D, ATP5MC1, ATP5MC2, ATP5MC3, ATP5MF, ATP5MJ, ATP5MK, ATP5PF, ATP6V0A4, ATP6V0D2, ATP6V1D, ATRX, AURKA, AURKAIP1, AURKB, BANF1, BCAP31, BHLHE40, BIRC5, BRDT, BUB1, BZW2, C1QBP, CA2, CACYBP, CALM1, CALM3, CALR, CAPG, CAPZB, CARHSP1, CCDC124, CCDC167, CCNA2, CCNB1, CCNB1IP1, CCNB2, CCND2, CCT5, CCT7, CD24, CD2BP2, CD320, CD47, CD70, CDC20, CDC45, CDC6, CDCA3, CDCA4, CDCA8, CDH1, CDK1, CDK4, CDKN1A, CDKN3, CENPM, CENPU, CENPW, CETN2, CETN3, CFL1, CHCHD2, CHCHD3, CHID1, CHLSN, CHMP1A, CIAPIN1, CKB, CLIC1, CLNS1A, CNMD, CNN2, COA7, COLGALT1, COMMD4, COPE, COX4I1, COX5A, COX5B, COX6B1, COX6C, COX7A2, COX7B, COX7C, COX8A, COXFA4, CSE1L, CSRP2, CSTF2, CTH, CTSD, CXCL12, CYB5A, CYB5B, CYCS, DBNL, DCTPP1, DCUN1D5, DDIT3, DDOST, DDX39A, DLGAP5, DMAC1, DNAJC19, DNMT3L, DNPH1, DPPA3, DSCC1, DSN1, DTYMK, DUSP23, DUT, EBP, ECHS1, EEF1A1, EFR3B, EGFL7, EHD4, EIF1, EIF3I, EIF3K, EIF4A2, EIF4H, EIF5A, ELOB, EMG1, ENAH, EXO1, EXOSC2, EXOSC3, EXPH5, FABP5, FANCG, FARSB, FBP1, FEN1, FGF4, FGFR4, FH, FKBP4, FLNA, FOXH1, FTL, FUOM, G3BP1, G6PC3, GABARAPL1, GADD45A, GAPDH, GATA6, GCNT2, GDF15, GDF3, GDPD2, GEMIN4, GFPT1, GINS2, GLIPR2, GLMP, GM2A, GMNN, GNAS, GORASP2, GPAA1, GPM6B, GPRC5A, GPX4, GRN, GSTP1, GUF1, H2AC6, H2AZ1, H2BC12, H3-3A, HACD3, HARS1, HCCS, HMGB1, HMGB2, HMGB3, HMGN2, HMOX2, HNRNPC, HNRNPH1, HNRNPM, HPRT1, HRK, HSBP1, HSP90AB1, HSP90B1, HSPD1, HSPE1, ICMT, IDH1, IFITM2, IFRD1, IFRD2, IL6ST, ILF2, IMP4, ISCU, JUND, KDELR2, KHDC1L, KIF20A, KIF23, KMT2C, KPNA2, LAMTOR2, LAS1L, LBR, LIG3, LIPH, LMAN2, LMNB2, LRP2, LRPAP1, LRRC59, LSM2, LSM3, LSM4, LSM6, LY6E, MAD2L1, MAEA, MAL, MAP1B, MAT2A, MCM10, MCM2, MCM3, MCM4, MCM5, MCM6, MCM7, MCRS1, MCTS1, MDH1, MDH2, MDK, MDM2, MED15, MED28, MKI67, MPHOSPH6, MRPL11, MRPL16, MRPL17, MRPL20, MRPL28, MRPL3, MRPL35, MRPL37, MRPL4, MRPL51, MRPS12, MRPS14, MRPS16, MRPS22, MRPS34, MRPS7, MSH6, MT1G, MT1X, MT2A, MTCH2, MTHFD1, MYL6, NAA50, NAE1, NANOG, NANS, NCAPG2, NCAPH, NCLN, NCOA4, NDC1, NDUFA1, NDUFA12, NDUFA2, NDUFA3, NDUFA8, NDUFAB1, NDUFB3, NDUFB6, NDUFB7, NDUFB9, NDUFC1, NDUFS5, NDUFS6, NDUFS7, NDUFS8, NEK6, NF2, NFKBIA, NHP2, NLRP2, NLRP7, NME1, NOC2L, NODAL, NOLC1, NOP16, NSD3, NSDHL, NTMT1, NUCB1, NUCLEOLIN, NUDC, NUDT1, NUP37, NUP93, NUTF2, OAZ1, OLAH, ORC1, OTX2, P4HB, PAICS, PAK1IP1, PAN3, PARD6B, PARK7, PDCL3, PDHA1, PDHB, PDIA4, PDIA6, PDPN, PDZD11, PEBP1, PES1, PEX19, PFKL, PFN1, PFN2, PGAM1, PGM2, PHB1, PHB2, PIM2, PKMYT1, PLAU, PLEKHH3, PLEKHJ1, PLK1, PLRG1, PMAIP1, POLR2E, POLR2F, POLR2I, POLR2L, POLR3K, POMP, POP7, PPCDC, PPIA, PPIB, PPID, PPIL1, PPP1CA, PPP2R1A, PPP5C, PPT1, PRDM14, PRDX1, PRDX4, PRDX6, PRELID1, PRKAG1, PRMT3, PRR13, PRTG, PSMA3, PSMA4, PSMA5, PSMA7, PSMB1, PSMB2, PSMB3, PSMB7, PSMC3, PSMC4, PSMD12, PSMD2, PSMD7, PSMD8, PSME3, PSMF1, PTMA, PTTG1, RACK1, RAD51, RAN, RANBP1, RANGAP1, RBBP4, RBBP7, RBM8A, RFC2, RFC3, RFC5, RHOA, RIDA, RIMKLB, RNASEH2C, RND2, RNF8, ROMO1, RPA3, RPE, RPL10A, RPL12, RPL13, RPL13A, RPL18A, RPL24, RPL26, RPL26L1, RPL31, RPL32, RPL34, RPL39, RPL41, RPL7, RPLP0, RPS11, RPS12, RPS14, RPS15A, RPS18, RPS19, RPS24, RPS26, RPS27, RPS27L, RPS3A, RPS4X, RPS8, RRAD, RRM1, RRM2, RRP7A, RTRAF, RUVBL2, S100A11, S100A6, S100P, SAMM50, SARS1, SDHD, SEC13, SEC61A1, SEC61G, SEC62, SELENOT, SELENOW, SEM1, SERBP1, SERF2, SERPINB9, SIVA1, SKA3, SKP2, SLC1A3, SLC1A5, SLC25A5, SLC29A1, SLC2A3, SLC38A1, SLC38A2, SLC3A2, SLC44A1, SLC8B1, SLIRP, SNAP47, SNRNP40, SNRPA, SNRPB, SNRPC, SNRPD1, SNRPD2, SNRPF, SNRPG, SNX4, SNX5, SOD1, SON, SOX4, SPAG5, SPART, SRI, SRP14, SRSF1, SSB, SSBP1, SSNA1, STC2, STMN1, SUB1, SURF4, SUSD2, SYNGR2, TACC3, TAGLN2, TALDO1, TBL3, TEAD4, TFDP1, TFRC, THOC3, TIMM10, TIMM13, TIMM17B, TIMM23, TIMM50, TIMM8A, TK1, TLL2, TMCO1, TMEM109, TMEM144, TMEM14B, TMEM258, TMEM64, TMSB10, TMSB4X, TNFRSF10B, TNFRSF21, TNFSF9, TOB1, TOMM22, TOMM7, TOP2A, TOR1AIP2, TPI1, TPM3, TPT1, TPX2, TRABD, TRAPPC2L, TRIB3, TRIP13, TRMT112, TSPAN13, TSR1, TSR2, TUBA1B, TUBA1C, TUBB, TUBB4A, TUBB4B, TUBB6, TUBG1, TUFM, TWF2, TXNDC17, UBA1, UBA52, UBC, UBE2C, UBE2N, UBE2T, UFD1, UGCG, UHRF1, UMPS, UNG, UPP1, UQCR11, UQCRC1, UQCRQ, VCP, VDAC1, VDAC3, VPS25, WDR18, WDR36, WDR4, WDR46, WDR77, WTAP, XRCC5, XRCC6, YEATS4, YIF1B, YIPF5, YPEL2, YWHAQ, ZDHHC12, ZFP42, ZFP64, ZNF706, ZNF729, ZRANB2, ZWINT

Column: 41586_2021_4267_MOESM2_ESM.xlsx-Summary_scRNA_Seq_GOTerms-Unnamed_86
Genes (632): AASS, ACLY, ACOT7, ACTB, ADISSP, ADM, AHCY, AK2, AKAP1, AKR1B1, ALDH18A1, ALDOA, ALPL, ANAPC11, ANKRD10, ANP32E, ANXA2, APRT, ARF1, ARF5, ARGFX, ARL2, ARMC6, ARPC4, ASF1B, ASPH, ASS1, ATAD3B, ATF4, ATOX1, ATP12A, ATP5F1A, ATP5F1B, ATP5F1C, ATP5F1D, ATP5MC1, ATP5MC2, ATP5MC3, ATP5MF, ATP5MJ, ATP5MK, ATP5PF, ATP6V0A4, ATP6V0D2, ATP6V1D, ATRX, AURKA, AURKAIP1, AURKB, BANF1, BCAP31, BHLHE40, BIRC5, BRDT, BUB1, BZW2, C1QBP, CA2, CACYBP, CALM1, CALM3, CALR, CAPG, CAPZB, CARHSP1, CCDC124, CCDC167, CCNA2, CCNB1, CCNB1IP1, CCNB2, CCND2, CCT5, CCT7, CD24, CD2BP2, CD320, CD47, CD70, CDC20, CDC45, CDC6, CDCA3, CDCA4, CDCA8, CDH1, CDK1, CDK4, CDKN1A, CDKN3, CENPM, CENPU, CENPW, CETN2, CETN3, CFL1, CHCHD2, CHCHD3, CHID1, CHLSN, CHMP1A, CIAPIN1, CKB, CLIC1, CLNS1A, CNMD, CNN2, COA7, COLGALT1, COMMD4, COPE, COX4I1, COX5A, COX5B, COX6B1, COX6C, COX7A2, COX7B, COX7C, COX8A, COXFA4, CSE1L, CSRP2, CSTF2, CTH, CTSD, CXCL12, CYB5A, CYB5B, CYCS, DBNL, DCTPP1, DCUN1D5, DDIT3, DDOST, DDX39A, DLGAP5, DMAC1, DNAJC19, DNMT3L, DNPH1, DPPA3, DSCC1, DSN1, DTYMK, DUSP23, DUT, EBP, ECHS1, EEF1A1, EFR3B, EGFL7, EHD4, EIF1, EIF3I, EIF3K, EIF4A2, EIF4H, EIF5A, ELOB, EMG1, ENAH, EPB41L4A, EXO1, EXOSC2, EXOSC3, EXPH5, FABP5, FANCG, FARSB, FBP1, FEN1, FGF4, FGFR4, FH, FKBP4, FLNA, FOXH1, FTL, FUOM, G3BP1, G6PC3, GABARAPL1, GADD45A, GAPDH, GATA6, GCNT2, GDF15, GDF3, GDPD2, GEMIN4, GFPT1, GINS2, GLIPR2, GLMP, GM2A, GMNN, GNAS, GORASP2, GPAA1, GPM6B, GPRC5A, GPX4, GRN, GSTP1, GUF1, H2AC6, H2AZ1, H2BC12, HACD3, HARS1, HCCS, HMGB1, HMGB2, HMGB3, HMGN2, HMOX2, HNRNPC, HNRNPH1, HNRNPM, HPRT1, HRK, HSBP1, HSP90AB1, HSP90B1, HSPD1, HSPE1, ICMT, IDH1, IFITM2, IFRD1, IFRD2, IL6ST, ILF2, IMP4, ISCU, JUND, KDELR2, KHDC1L, KIF20A, KIF23, KMT2C, KPNA2, LAMTOR2, LAS1L, LBR, LIG3, LIPH, LMAN2, LMNB2, LRP2, LRPAP1, LRRC59, LSM2, LSM3, LSM4, LSM6, LY6E, MAD2L1, MAEA, MAL, MAP1B, MAT2A, MCM10, MCM2, MCM3, MCM4, MCM5, MCM6, MCM7, MCRS1, MCTS1, MDH1, MDH2, MDK, MDM2, MED15, MED28, MKI67, MPHOSPH6, MRPL11, MRPL16, MRPL17, MRPL20, MRPL28, MRPL3, MRPL35, MRPL37, MRPL4, MRPL51, MRPS12, MRPS14, MRPS16, MRPS22, MRPS34, MRPS7, MSH6, MT1G, MT1X, MT2A, MTCH2, MTHFD1, MYL6, NAA50, NAE1, NANOG, NANS, NCAPG2, NCAPH, NCLN, NCOA4, NDC1, NDUFA1, NDUFA12, NDUFA2, NDUFA3, NDUFA8, NDUFAB1, NDUFB3, NDUFB6, NDUFB7, NDUFB9, NDUFC1, NDUFS5, NDUFS6, NDUFS7, NDUFS8, NEK6, NF2, NFKBIA, NHP2, NLRP2, NLRP7, NME1, NOC2L, NODAL, NOLC1, NOP16, NSD3, NSDHL, NTMT1, NUCB1, NUCLEOLIN, NUDC, NUDT1, NUP37, NUP93, NUTF2, OAZ1, OLAH, ORC1, OTX2, P4HB, PAICS, PAK1IP1, PAN3, PARD6B, PARK7, PDCL3, PDHA1, PDHB, PDIA4, PDIA6, PDPN, PDZD11, PEBP1, PES1, PEX19, PFKL, PFN1, PFN2, PGAM1, PGM2, PHB1, PHB2, PIM2, PKMYT1, PLAU, PLEKHH3, PLEKHJ1, PLK1, PLRG1, PMAIP1, POLR2E, POLR2F, POLR2I, POLR2L, POLR3K, POMP, POP7, PPCDC, PPIA, PPIB, PPID, PPIL1, PPP1CA, PPP2R1A, PPP5C, PPT1, PRDM14, PRDX1, PRDX4, PRDX6, PRELID1, PRKAG1, PRMT3, PRR13, PRTG, PSMA3, PSMA4, PSMA5, PSMA7, PSMB1, PSMB2, PSMB3, PSMB7, PSMC3, PSMC4, PSMD12, PSMD2, PSMD7, PSMD8, PSME3, PSMF1, PTMA, PTTG1, RACK1, RAD51, RAN, RANBP1, RANGAP1, RBBP4, RBBP7, RBM8A, RFC2, RFC3, RFC5, RHOA, RIDA, RIMKLB, RNASEH2C, RND2, RNF8, ROMO1, RPA3, RPE, RPL10A, RPL12, RPL13, RPL13A, RPL18A, RPL24, RPL26, RPL26L1, RPL31, RPL32, RPL34, RPL39, RPL41, RPL7, RPLP0, RPS11, RPS12, RPS14, RPS15A, RPS18, RPS19, RPS24, RPS26, RPS27, RPS27L, RPS3A, RPS4X, RPS8, RRAD, RRM1, RRM2, RRP7A, RTRAF, RUVBL2, S100A11, S100A6, S100P, SAMM50, SARS1, SDHD, SEC13, SEC61A1, SEC61G, SEC62, SELENOT, SELENOW, SEM1, SERBP1, SERF2, SERPINB9, SIVA1, SKA3, SKP2, SLC1A3, SLC1A5, SLC25A5, SLC29A1, SLC2A3, SLC38A1, SLC38A2, SLC3A2, SLC44A1, SLC8B1, SLIRP, SNAP47, SNRNP40, SNRPA, SNRPB, SNRPC, SNRPD1, SNRPD2, SNRPF, SNRPG, SNX4, SNX5, SOD1, SON, SOX4, SPAG5, SPART, SRI, SRP14, SRSF1, SSB, SSBP1, SSNA1, STC2, STMN1, SUB1, SURF4, SUSD2, SYNGR2, TACC3, TAGLN2, TALDO1, TBC1D7, TBL3, TEAD4, TFDP1, TFRC, THOC3, TIMM10, TIMM13, TIMM17B, TIMM23, TIMM50, TIMM8A, TK1, TLL2, TMCO1, TMEM109, TMEM144, TMEM14B, TMEM258, TMEM64, TMSB10, TMSB4X, TNFRSF10B, TNFRSF21, TNFSF9, TOB1, TOMM22, TOMM7, TOP2A, TOR1AIP2, TPI1, TPM3, TPT1, TPX2, TRABD, TRAPPC2L, TRIB3, TRIP13, TRMT112, TSPAN13, TSR1, TSR2, TUBA1B, TUBA1C, TUBB, TUBB4A, TUBB4B, TUBB6, TUBG1, TUFM, TWF2, TXNDC17, UBA1, UBA52, UBC, UBE2C, UBE2N, UBE2T, UFD1, UGCG, UHRF1, UMPS, UNG, UPP1, UQCR11, UQCRC1, UQCRQ, VCP, VDAC1, VDAC3, VPS25, WDR18, WDR36, WDR4, WDR46, WDR77, WTAP, XRCC5, XRCC6, YEATS4, YIF1B, YIPF5, YPEL2, YWHAQ, ZDHHC12, ZFP42, ZFP64, ZNF706, ZNF729, ZRANB2, ZWINT

Column: 41586_2021_4267_MOESM2_ESM.xlsx-Summary_scRNA_Seq_GOTerms-Unnamed_112
Genes (713): A4GALT, AARS1, ABCB8, ABCD4, ABHD12B, ACAT2, ACOXL, ACTR6, ADAM9, ADAMTS1, ADAR, ADD3, ADK, ADM, AEN, AFF4, AGO1, AHNAK, AIF1L, AKIRIN1, AKNA, ALKBH7, ALPG, AMOTL1, ANAPC11, ANPEP, ANXA3, ANXA5, AP2B1, AP2M1, APEX1, APLP2, APOA1, APOBEC3C, APOBEC3G, APOC1, APP, ARF1, ARF4, ARF6, ARGFX, ARHGEF2, ARL6IP1, ARPC2, ASCC1, ASH2L, ASS1, ATG5, ATG9B, ATOSA, ATP11C, ATP12A, ATP13A3, ATP1B1, ATP5F1E, ATP5ME, ATP5MF, ATP5MG, ATP5MJ, ATP5MK, ATP5PB, ATP5PF, ATP7A, ATXN3, B3GNT7, B4GALT1, BCL11A, BCOR, BLCAP, BMP2, BMP6, BNIP3, BPNT2, BRWD3, C19orf85, C1GALT1, CA2, CACHD1, CADM1, CALD1, CALM1, CALM2, CALM3, CAMK2D, CAPG, CAPN2, CAPZA1, CAPZA2, CARHSP1, CARMIL1, CBFA2T2, CCDC169, CCN2, CCNB1IP1, CCND1, CCND2, CCPG1, CCSAP, CCT8, CD200, CD70, CD9, CD99, CDC42, CDCA7L, CDH1, CDH3, CDHR1, CDKN1C, CEACAM1, CENPW, CEP131, CERS4, CFAP95, CFL1, CGNL1, CHAC1, CHCHD2, CHD2, CHEK2, CHST2, CIAO2B, CKB, CLDND1, CMTM7, CNN3, CNR2, COL18A1, COL19A1, COL4A1, COL4A2, COL6A1, COTL1, COX17, COX4I1, COX5A, COX6A1, COX6C, COX7A2, COX7B, COX8A, COXFA4, CPSF4, CR1L, CRABP2, CRIP2, CRIPTO, CRIPTO3, CRMP1, CRTAP, CRYGC, CRYGD, CSTB, CTBP2, CTH, CTSE, CTSV, CXCL12, CXXC5, CYCS, CYP2E1, CYP2S1, DAB2, DAD1, DAPK1, DBI, DCPH1, DDIT3, DDIT4, DDX43, DEFB1, DENND2C, DEPDC7, DHCR24, DHCR7, DIAPH2, DLC1, DLK1, DLL3, DNAJB6, DNAJC3, DNMT3A, DNMT3L, DPP4, DPPA2, DPPA4, DPPA5, DPYSL3, DRAM2, DSE, DSP, DUSP4, DUSP6, EBP, ECPAS, EDEM1, EEF2, EFHD1, EGFLAM, EGLN3, EGR1, EIF3K, ELF3, ELOB, ENPP1, EPHA4, ERCC2, ERP44, ERVH48-1, ETFA, EXT1, F11R, FABP3, FABP5, FADS3, FAM234A, FBP1, FBXO36, FBXO7, FCGBP, FDX1, FERMT2, FGD4, FGF13, FGF2, FGF4, FGFR2, FKBP9, FLAD1, FLRT3, FN1, FOXA2, FOXH1, FOXI3, FOXN3, FRMD4B, FRRS1, FRZB, FST, FUCA2, FXYD5, FZD5, G2E3, GAB1, GAS7, GASK1B, GATA4, GCNT1, GDE1, GDF3, GDPD2, GFPT1, GJA1, GLUL, GNA13, GPNMB, GPRC5A, GPX2, GRHL1, GRM4, GSN, GSTP1, GTF3C6, H3-3B, HAS2, HBZ, HDAC5, HEBP1, HLA-F, HMGA1, HMGCR, HMGCS1, HMGN5, HNF1B, HNF4A, HNRNPH3, HORMAD1, HRK, HS6ST1, HSBP1, HSBP1L1, HSPA9, HSPB1, HSPG2, ID1, ID2, ID3, IDH1, IER2, IFITM1, IFITM3, IGF2BP2, IL32, IL4R, IL6R, ILRUN, INA, INO80D, INPP5D, INSR, IQGAP3, ISYNA1, ITGB5, ITIH5, JAG1, JARID2, JPT1, JUND, KANSL1, KAZN, KCNJ13, KCTD15, KDELR2, KDM5B, KHDC3L, KIF21A, KIFAP3, KLF17, KLRG2, KMT2C, KNOP1, KRT19, KRT23, KRT8, LAMA1, LAMA5, LAMB1, LAMC1, LAMP2, LARGE2, LBH, LDLRAP1, LEPROTL1, LETM1, LGALS2, LIFR, LIM2, LIMCH1, LITAF, LMBRD1, LMO4, LPCAT3, LPIN1, LPIN2, LRATD2, LRIG3, LRP4, LVRN, LY6E, LYPD3, LYRM1, MACROH2A1, MAN1C1, MANBA, MANEA, MAP1B, MAP4K1, MARCKS, MBOAT4, MCRIP2, MDK, MERTK, MGAT4A, MGLL, MGST2, MIIP, MMP15, MNMIP1, MPC1, MRPL27, MRPL33, MRPS5, MRS2, MSMO1, MSTO1, MSX2, MT1G, MT1X, MT2A, MTHFD2, MUC4, MYCT1, MYL12A, MYL12B, MYL4, MYL6, MYO1E, MYO9A, MYOF, NADK, NANOG, NANOGP8, NCKAP1, NCOA3, NCOA4, NDFIP1, NDUFA1, NDUFAB1, NDUFB2, NDUFB3, NDUFB6, NDUFC2, NEFH, NFKBIA, NHP2, NID1, NLRP7, NME1, NMI, NMRK2, NODAL, NOP10, NOP53, NR2F2, NRCAM, NUDT4, OAT, OLAH, OLR1, OSTC, P3H1, P4HA1, P4HB, PABIR3, PACSIN3, PARD6B, PARK7, PARP1, PARP16, PBX1, PCBD1, PCGF6, PCK2, PCMTD2, PCSK1, PDE4A, PDGFA, PDGFRA, PDHA1, PDIA3, PDPN, PEG10, PELI2, PGD, PGM1, PHACTR2, PHGDH, PHLDA1, PHLDA2, PHLDB2, PIM1, PITX2, PLAU, PLEC, PLEKHB2, PLIN3, PLPP2, PLSCR4, PMAIP1, PMEPA1, PODXL, POLR2L, POMP, PON2, POU5F1, PPFIBP2, PPIB, PPM1B, PPM1N, PPP1R14A, PPP2R5A, PRCP, PRDM14, PROM1, PRPSAP1, PRSS12, PRSS8, PRTG, PRXL2C, PSAP, PSAT1, PTDSS1, PTN, PTPRF, PTS, RAB11FIP4, RAB1A, RAB25, RAB3B, RABGAP1L, RACK1, RASGRP2, RBBP9, RBMS1, RDX, REC8, REEP5, RELL1, REST, RFK, RGS10, RGS5, RGS9, RIF1, RIMKLB, RNASE1, RNF44, ROBO1, RPAIN, RPF2, RPL10, RPL12, RPL13A, RPL18, RPL18A, RPL28, RPL3, RPL31, RPL32, RPL41, RPL8, RPS11, RPS12, RPS18, RPS20, RPS27, RPS3, RPS4X, RPS5, RPSA, RSPO3, RTL8C, S100A10, S100A13, S100A14, S100A16, S100A6, SALL3, SAMD8, SAP18, SAR1A, SARS1, SBDS, SBSPON, SCD, SCGB3A2, SCPEP1, SDCBP, SDK2, SEC11A, SELENOF, SELENOK, SELENOP, SELENOT, SEMA4C, SENP2, SEPTIN11, SERAC1, SERF2, SERINC5, SERPINB6, SERPINE2, SEZ6L2, SH2B3, SH3PXD2A, SH3RF2, SHD, SHMT2, SIAH1, SIGIRR, SIL1, SKA2, SKP1, SKP2, SLC16A1, SLC1A3, SLC1A5, SLC23A2, SLC25A38, SLC28A3, SLC29A1, SLC44A2, SLC68A1, SLC6A19, SLC6A6, SLC71A2, SLC7A11, SLC7A5, SLC7A8, SLCO2A1, SLCO4C1, SLK, SMARCA2, SNRPD2, SNRPE, SNRPG, SOAT2, SOX15, SOX17, SOX4, SP4, SPART, SPATS2L, SPINK5, SQLE, SRGAP1, SRP14, SRP9, SSBP2, SSR3, ST3GAL1, ST6GALNAC3, STC2, STMN1, STX3, SUB1, SUMO2, SUN3, SURF6, SUSD2, TACC1, TARS1, TBC1D1, TBCA, TBCD, TBX3, TEAD1, TEC, TENT5B, TFAP2C, TFCP2L1, TIMM17A, TJP3, TLCD4, TLE3, TMA7, TMBIM6, TMCO1, TMED2, TMEM123, TMEM131L, TMEM144, TMEM154, TMEM33, TMEM64, TMEM69, TMSB10, TMX1, TNFAIP8, TNNT1, TOMM7, TPD52, TPI1, TPM3, TRIB3, TRIM26, TRIM28, TRIM8, TRIML2, TRMT112, TSC22D1, TSPAN14, TSPYL1, TUBA1B, TUBB4A, TXN, TYRO3, UACA, UBAP2L, UBE2G1, UBE2V2, UGP2, ULK1, ULK4, UNC5B, UPF3A, UPP1, UQCR10, UQCR11, UQCRB, UQCRQ, USP28, USP53, VAPA, VASH2, VAT1, VCAN, VDAC1, VENTX, VSIG10, VSNL1, WAPL, WARS1, WNT3, YAP1, YBX1, ZFR2, ZMYND8, ZNF260, ZNF263, ZNF280A, ZNF296, ZNF483, ZNF496, ZNF578, ZNF581, ZNF613, ZNF649, ZNF675, ZNF880, ZPR1, ZSCAN10, ZYG11A
